Gene lists read by software from the paper's tables and supplementary files (Rummagene). Names were converted to human gene symbols, whatever the organism studied; row order is not kept.

Genes (154): ERCC4, SMUG1, WRN, RNF4, MSH2, XRCC6, FANCD2, FAAP24, FANCG, RAD9A, CHEK1, DDB2, PARP3, UBE2B, RAD54L2, SPRTN, DCLRE1A, UVSSA, DCLRE1B, UBE2V2, MNAT1, ERCC6L, RAD23B, PMS2, APTX, SHPRH, XRCC4, XRCC5, MDC1, LIG1, XRCC2, RPA4, GADD45A, PMS1, RAD17, CDK7, MRE11, FANCI, LIG4, H2AX, CETN2, GTF2H1, MPG, RAD51, PNKP, ALKBH3, APEX2, BRIP1, MSH3, HUS1, PARP1, RIF1, FANCL, SETMAR, FANCB, FANCE, ERCC6L2, ERCC5, FANCF, TREX1, UBE2A, RAD21, NHEJ1, NEIL2, GTF2H4, RECQL4, RAD21L1, SPO11, CLK2, RAD51B, PRPF19, ERCC3, TP53BP1, FAN1, BRCA1, UNG, FEN1, ALKBH2, RAD54L, MCM8, XRCC3, BRCA2, MGMT, MLH3, NBN, GTF2H5, EME1, HLTF, XAB2, DDB1, APLF, NEIL1, FANCM, MSH6, MUS81, PARP2, RAD51C, RBBP8, RAD1, FANCA, MSH4, MLH1, RAD9B, ERCC1, ERCC2, GTF2H3, RAD50, PRKDC, OGG1, NEIL3, MUTYH, RNF8, ATM, XPA, MBD4, TDG, FAAP20, ATRIP, EME2, NTHL1, ERCC6, CHEK2, TDP2, PER1, RAD23A, SLX4, RECQL, MMS19, XRCC1, RAD18, TDP1, UBE2N, RDM1, PALB2, APEX1, XPC, TP53, RNF168, LIG3, ATR, RECQL5, CHAF1A, DCLRE1C, RAD52, HELQ, ERCC8, BLM, RPA2, MSH5, RAD51D, CCNH, TOPBP1, RAD54B, ENDOV
Column: 438_2022_1950_MOESM2_ESM.xlsx-Sheet1-Table_S1_The_average_methylation_and_gene_expression_level_of_the_154_DNA_damage_repair_genes
Caption: Supplementary file2 (XLSX 15 KB)

Paper: PMC9596572
